Paper: PMC7788875
Source: Rummagene, which extracts columns of genes from supplementary tables. Genes are given as human symbols even where the study used another organism, and not in the table's order.

Column: 12864_2020_Article_7288.nxml--Distance
Caption: quality control (QC), qualified SNPs were used for subsequent GWAS and meta-analysis (Additional file **2**)  Significant SNPs and candidate genes for average daily gain and lean meat percentage in the single-population GWASwithinENSSSCG00000004911CDH20ENSSSCG00000048538ENSSSCG00000039458TMEM156MCF2LSTC1ALPK2RGS3SNCBAMHLGALS13DYRK1BZNF570WFIKKN2ARHGEF453,338NKAIN2HEY2TPD52L1RNF152HINT3PHLPP1RELCHFAM110B
Genes (21): NKAIN2 STC1 WFIKKN2 TMEM156 ARHGEF4 FAM110B LGALS13 TPD52L1 RGS3 DYRK1B ALPK2 AMH HEY2 SNCB PHLPP1 RELCH CDH20 RNF152 ZNF570 MCF2L HINT3

Column: 12864_2020_7288_MOESM10_ESM.docx-0-Gene_names
Caption: candidate genes, including adipose tissue and muscle tissue growth and development, etc. (Additional file **10**)  Additional file 10: Table S6. KEGG PATHWAY and GO significant terms with lean meat percentage trait (P < 0.05)
Genes (6): LGALS13 SNCB HEY2 GFPT2 CSNK1G2 DYRK1B

Column: 12864_2020_7288_MOESM5_ESM.docx-0-Candidate_gene
Caption: of which ten SNPs were undetected in both of the single-population GWAS (Additional file **5**)  Additional file 5: Table S2. Significant SNPs and candidate genes for ADG and LMP in meta-analysis
Genes (28): DENND4A PHLPP1 ABCA7 CEP68 CDH20 RGS3 MISP FOXQ1 CBLN2 GFPT2 WFIKKN2 CSNK1G2 ADAMTS2 ARHGEF4 RELCH PIK3C2A ZNF879 STC1 C11orf58 CENPW DPP8 LGALS13 RNF152 AP3D1 DIRAS1 ALPK2 SNCB AMH
